Source: Rummagene, which extracts columns of genes from supplementary tables. Genes are given as human symbols even where the study used another organism, and not in the table's order.

Genes (16): AFDN, C5orf22, CEP89, DUSP22, GNAS, MKS1, MPL, MUC4, PRKN, PROKR2, PTK7, PTPRD, SPRTN, TBL1XR1, TMEM41A, YIPF2
Column: PIN-76-0-s001.pdf-1-VWA1

Genes (17): BCR, CCT6B, CLTCL1, DRD4, EPHA3, GPX4, LTK, MUC16, NACA, PDS5B, PKD1, RBM10, TNFAIP3, TNFRSF6B, TUSC3, WDR90, ZFHX3
Column: PIN-76-0-s001.pdf-2-HLA-B

Genes (17): C5orf22, CHEK2, DUSP22, GNAS, HLA-B, IL21R, MKS1, MPL, MUC4, PIK3CA, PRKN, PROKR2, PTPRD, SPRTN, TBL1XR1, TMEM41A, ZFHX3
Column: PIN-76-0-s002.pdf-1-BAP1

Genes (16): ARID1A, BCR, CCT6B, CEP89, DRD4, GNAS, GPX4, KMT2C, MUC16, PABPC1, PDE4DIP, SMARCB1, SOX9, SPECC1, TNFRSF6B, ZFHX3
Column: PIN-76-0-s002.pdf-2-MKKS

Genes (17): AFDN, CAD, CTNNB1, FURIN, IQCB1, LTK, NACA, PDS5B, PRCC, PTK7, RBM10, TAF1, TLL2, TNFAIP3, TUSC3, USP1, WDR90
Column: PIN-76-0-s002.pdf-3-PKD1

Paper: PMC13646670
